Paper: PMC11369335
Gene lists read by software from the paper's tables and supplementary files (Rummagene). Names were converted to human gene symbols, whatever the organism studied; row order is not kept.

Column: JCMM-28-e70018.nxml-TABLE_2-Antibody
Genes (5): FTH1, HSPB1, TFRC, HSF1, GPX4
